Paper: PMC11156679
Source: Rummagene, which extracts columns of genes from supplementary tables. Genes are given as human symbols even where the study used another organism, and not in the table's order.

Column: WJO2-10-105.nxml-Table_1-Groups_and_cases_number
Genes (9): C4A C12orf57 C7 C9 C2 C5 C6 C3 SUPT20H
